Paper: PMC5439725
Source: Rummagene, which extracts columns of genes from supplementary tables. Genes are given as human symbols even where the study used another organism, and not in the table's order.

Column: ijn-12-3785.nxml--Formulations
Caption: (v/v), 0% to 15% (v/v), and 0% to 10% (v/v), respectively, as reported in **Table 2**  Effects of the variations in oil, surfactant, cosurfactant, and cosolvent proportions on the physicochemical properties of blank SEDDSF1F2F3F4F5F6F7F8F9F10F11F12
Genes (10): F3, F2, F5, F7, F12, F8, ATP5PF, F9, F10, F11
